Paper: PMC9763169
Source: Rummagene, which extracts columns of genes from supplementary tables. Genes are given as human symbols even where the study used another organism, and not in the table's order.

Column: gutjnl-2021-326617supp003.xlsx-Biliary-Differential_Gene-Unnamed_1
Genes (537): HSPD1 HAND1 DLL4 COL6A3 CXCL1 CEACAM7 RHOB DKK1 PKMYT1 TCF19 PRIM1 TRAIP ADH6 UGT2B15 TBC1D3G POLR1E KPNA2 TACC3 ORC1 JUN XRCC2 HAUS5 CIP2A CCL5 TOP2A PRRT2 WNT16 WNT2B KIF20A BLM CNNM1 CHST1 CD83 CSE1L DTYMK TENT5A PPFIA4 ODC1 FGF11 TRPV4 TNFAIP3 FEN1 HROB ZWINT PPL PLD6 STEAP4 LYNX1 CXCL6 DMBT1 WFDC2 NPIPB15 COXFA4L2 RFC2 NLGN2 RIBC2 RIMKLA SLC39A5 SERPINB7 GMNN MLXIPL SLC25A15 DNA2 SHCBP1 TSC22D3 SLC26A3 PCNA KNL1 HJURP MST1 IQGAP3 PPIF MCM10 RAD51AP1 SGK1 SYT12 CFAP70 NUTM2G CDC25A ALOXE3 ZC3H12C HR DLG4 PLK1 KIF4A NPTX1 ABTB1 WHRN SDF2L1 SHH L1CAM VEGFA CALCOCO1 MXRA8 MYL9 USP51 LMNTD2 CHTF18 HDAC9 FANCA SACK1D FSTL3 RND1 INSIG1 TRIM36 KCNH3 NCAPH SLCO4A1 CD72 DSCC1 LSS CP FOSB ABCA7 RUMY2 TYMS KIF11 SHISA2 WDR76 POLE2 SP6 RUMY1 SEC31B UBE2T PPIL1 MAPRE3 FAH FOSL1 CCNA2 PLAU PPIH STMN1 KIF2C LRRC26 MYB UBE2C SLC19A3 CCNB1 IFNE GINS4 DRAM1 OR2I1 NOCT GADD45B CCNE2 CAPN2 MNS1 RAB3C CYP1B1 NEDD9 DHFR BNIP5 COL9A3 CFAP96 ZNF296 SHC2 RFC4 AGMAT NPM3 EFEMP2 ATRNL1 ZNF460 CNTN3 PARPBP CDC20 TP53 PRR11 ADAMTS6 CDCA3 NR2C2AP PCLAF CRACR2B PLCG2 AKAP12 TICRR PPP1R15A PMAIP1 SYNJ2 COL12A1 C11orf96 CEACAM3 CXCL5 E2F7 DUSP1 MKI67 CENPM SQSTM1 SPINK4 DNM1 KRT17 NR0B2 SHB TMEM221 CAPN8 NICN1 TUBB TNF SERPINB2 KRT13 RUMY4 GRB7 HMGB3 KIF18B TOMM40 PRICKLE4 PHF19 EME1 AURKA SLC5A3 POLQ CHEK1 RRM1 ANKRD34A COL4A1 CDCA2 TGM2 GIPR CLIP3 RHOV ZNF467 RASD1 CSMD2 NR4A1 BRIX1 RDH12 NR4A3 CA11 FANCB KYNU PLEKHD1 NFKB2 TPX2 MMP7 GGH CHML PLCXD1 HMGN2 NME1 MCM4 RFC3 RRM2 DKK4 ARHGAP11A CRCT1 CBX2 ORAI3 CNTFR CDT1 YRDC NEIL3 RAD51 MOGAT1 TUBA1A RACGAP1 ABCG2 TK1 HSD11B2 ESPL1 KCNF1 CLCN6 CEP55 MYBL2 DUSP2 DSC3 MPDZ BIRC3 MIS18A MESP1 HMGB2 DPYSL3 SAPCD2 HES4 CDKN3 RAD51C MT1G MAB21L4 SLC25A27 TBX6 RXFP4 DSN1 C5orf34 MAD2L1 KCNC3 CDC45 UBE2S RANBP1 KIF12 CCNF SPACA4 FAM111B TSNAXIP1 BUB1B RGL3 ERBB4 IER3 RHCG DDC EXOC3L2 CTF1 AMY2B LIG1 TLE2 ZNF367 ARRB1 PLAT COL5A3 JAK3 SOX8 PIMREG SGO2 H2AX SERPINA5 EDN1 SNCA SPC24 SPTB SNAI1 KRT80 SHF TTK CENPA HMMR KIF18A CKS2 FANCD2 GINS2 SRCIN1 HBA1 PIF1 DEPDC1 GOLGA8B SGO1 NUSAP1 GEN1 MEI1 VXN SLC6A20 CHAF1B POU3F1 MUCL3 TDRD6 HASPIN SLC27A1 ADRA2C MRPS6 TIMP2 PODXL2 MME AREG SLCO4C1 CLSPN ATF3 COQ3 YPEL2 PSORS1C2 KIF14 KCNK13 RAB37 CXCL8 FKBP11 ITGB3BP TNFSF15 PIWIL2 MGAM DLX2 MT1E SLC43A3 PSCA ATP5MC1 PSRC1 CENPH RRAD CDCA5 GTSE1 NDC80 RELB TNNT1 CENPW CPT1B CYP3A7 RAD54L ANK1 MMP12 PRTG KIFC1 ALDH3A1 DDIAS TMEM106A ABCG5 TSHZ2 GPR3 CCNB2 DLGAP5 FBXO2 BCAM CENPK PALM2AKAP2 UCHL1 FIRRM MT2A COL4A2 ANLN PRC1 TPD52L1 PILRB SMARCA1 S100A4 ACSS2 KIF22 LONRF3 CXCL2 OLFM2 MMP28 GKN2 MND1 IL32 CXCL11 GOLGA8A HES6 E2F8 BUB1 SLC6A12 RAET1L SULT1E1 NUDT1 APP SH2D7 TFF2 ABCC3 NEK2 DIRAS2 MCM2 AUNIP NCAPG HBA2 ESCO2 SSTR2 MCM5 TENT5B SLC14A1 PLK4 KIF15 TBC1D3F TUBA1B INSL4 AURKB SACS PDE9A DHRS2 NCAPG2 DTL UGT2B17 ORC6 LBHD1 UGT1A1 NR2F1 LYPD2 CCDC183 CDCA4 THBS3 TUBB3 CIT NUF2 CDCA8 SPACA6 MYO18A B3GNT6 PTTG1 TNS2 RANBP3L CDK1 CDC25C TMEM240 GPD1 MTFR2 G0S2 SLC29A2 SPC25 RBM6 GAL CENPF SLC2A6 KNSTRN GINS1 SRM LMNB1 RTN2 EXO1 ITGA10 ARL10 TRIP13 TEDC2 SMIM31 ATAD5 MB21D2 CENPN SLC16A14 UHRF1 RASD2 PCOLCE ARRDC3 PRSS33 ASF1B CKAP2L LPCAT4 BIRC5 FRY FANCI SLC16A2 SKA3 EDN2 SPAG5 NFATC4 THBS1 NUTM1 KAT2B FAM131B EBI3 NEIL1 TIPIN DPYSL2 ADHFE1 PBK ERCC6L EME2 COL27A1 TROAP ASPM CCK RRS1 AVPI1 FOXM1 NEURL1B SKA1 IL1A EXOSC5 NEURL3

Column: gutjnl-2021-326617supp003.xlsx-Liver-Differential_Gene-Table_S1_mRNA_sequence_analysis_to_determine_gene_expression_changes_induced_by_SARS-CoV-2-infection_of_liver_organoids
Genes (336): MFAP5 HPD DEFB1 USP9Y CYP1B1 ZC3H12A PER3 NPPB ALDH1A3 SERPIND1 AKR1C1 ST6GALNAC1 KLF2 APOH CD53 CORO1A ADAMTS14 ZBTB10 APOE PCDHGB5 ORM1 SERPINE1 DBP HPN JUN CXCL2 RGS16 PLA2G2A P3H3 TMEM151A FAM3B VSIG1 GADD45G SPHK1 LOXL4 F10 UPK3B LSMEM1 ITIH3 BCAS1 C2 CHI3L1 ZNF296 KLF11 RASAL3 ITIH4 ETNPPL FBLN2 TLR4 CCNA1 CYP2C18 GPR171 HSPA2 IRF8 A2M CPS1 ALPK3 SERPINF1 PALD1 UPK1B JUNB EDN2 AMBP ADH1C AGXT ACHE S1PR1 FGB DPYS CDHR5 HCLS1 ZBTB2 JCHAIN ASGR2 CDH5 SOD2 HPX MT1E KRT16 APLP1 CPB2 KLK11 SLC6A19 ARHGDIB DDX3Y CD3E GEM TM4SF1 APOC3 CD6 ATF3 GSTM1 SPINK4 CYP27A1 UPP1 CA9 CD70 ICAM2 RRAD CP HMOX1 GADD45B APOB CSRNP1 SCGB3A1 CREB3L3 FGL1 ADRA2A CPA4 CYP1A2 C6orf15 LCP1 ARL14 ZFY FSTL3 PTPN5 ARSD FST CD83 GSTA1 EBI3 HLF WNT7A CDA CD2 P2RY2 CES1 ALDH1A1 BHMT2 TFF3 SULT2A1 GIMAP5 FGF19 PRSS1 SPP1 TRNP1 UGT2B4 SLC6A12 CYP4F11 UGT1A3 AKR1C4 IL33 FTCD AKR1B10 TNFRSF1B REG3A PTGS2 B3GNT7 DDIT3 UTY CCL2 LCK SNAI1 FOXJ1 TRAF1 ANKRD1 NFKB2 PGGHG UGT1A4 AGR2 RPS4Y1 PTGES PROCR MSX1 SAA2 UGT2B10 ADAM8 MMP1 SAA4 ICAM1 HLA-DQB1 KNG1 PRF1 C11orf96 UGT2A3 DHRS9 GLTPD2 CYP2E1 IL7R CYP2C8 ZFP36 AHSG ALDH3A1 NR1D1 F2 FMO3 HP VGF AKR1B1 IL10RA CYP21A2 SPRR3 FGA NXN CBR3 IL33R SPRR1A PNMA8A EGR4 RND1 PADI1 CCL5 PLG ID1 GATA4 SRGN MUC6 GIMAP4 NPY CCL20 RPS10 TTR EGR1 APOA2 SPOCK2 LBP FGFBP1 CYP2C9 CFI WIPF1 JAML APOBEC3B IL1R2 SLC44A4 CST1 C4A UGT2B7 FCMR CDKN2A PRAP1 VCAM1 GUCA2B RASD2 CYP24A1 TRIM29 PCDHGB4 AZGP1 CYP2S1 CD79A C1S CRCT1 HFE DIO1 VIPR1 DKK3 ORM2 KRT6A UGT2B11 TM4SF5 GIMAP7 ADH4 BHLHE41 C8G NFATC1 CYP1A1 SLC43A3 ANGPTL8 SEMA3A NGFR C1R ATP2A3 PSG8 IL2RG LAPTM5 FGG CD52 ALOXE3 EVI2B CIART AKR1C2 UGT1A1 ACAP1 ABCC2 RAET1L PXDN FOSB SOX17 NR0B2 AQP9 TNFAIP3 KDM5D ALDOB GC C4B ICAM5 VTN PPP1R15A LST1 GOLGA8A ITIH1 MAB21L4 TMEM176A APOC2 CFH NUAK2 PLD6 C4BPA S100A9 CXCL1 SPRR1B EFEMP1 KRT17 CD3D ZAP70 GUCA2A SMPD3 CYP3A4 PTPRC KLF10 APOA1 CHRD PRODH2 PALM SCARF2 RHOV TMEM176B TBC1D10C THNSL2 PRSS21 SQSTM1 ASGR1 SLCO1B1 NMNAT2 UGT1A6 PAX8 GASK1B GABRP HES1 PYROXD2 CCR7 MMP3 APOC1 EIF1AY G0S2 NR1D2 ATP5ME
